Paper: PMC13685523
Source: Rummagene, which extracts columns of genes from supplementary tables. Genes are given as human symbols even where the study used another organism, and not in the table's order.

Column: v1.xml-TABLE_2-Gene
Genes (16): SLC52A1, HP, ACSBG1, ALPG, EPHX3, LRIT2, RNLS, LOXHD1, HYDIN, FHOD1, ENKD1, CYP1A2, MXI1, PODNL1, HCN4, FUT6
